Source: Rummagene, which extracts columns of genes from supplementary tables. Genes are given as human symbols even where the study used another organism, and not in the table's order.

Genes (8): LDLR LRP1 LRP2 LRP4 LRP5 LRP6 SORL1 VLDLR
Column: 41467_2025_60073_MOESM4_ESM.xlsx-Figure_6d-Unnamed_2

Paper: PMC12102377
